Paper: PMC13784868
Source: Rummagene, which extracts columns of genes from supplementary tables. Genes are given as human symbols even where the study used another organism, and not in the table's order.

Column: mmc3.xlsx-Hoja1-Unnamed_1
Genes (1159): AAK1, AASDH, ABHD13, ABHD17B, ABHD17C, ABL1, ABL2, ABRAXAS2, ACBD3, ACTR5, ACTR8, ACVR1B, ACVR2A, ACVR2B, ADNP, ADNP2, AEBP2, AFF1, AFG2A, AFTPH, AHCTF1, AHDC1, AK6, AKAP1, AKAP10, AKAP13, AKIRIN2, ALG11, ALKBH1, ALKBH4, AMBRA1, AMD1, AMMECR1L, AMOTL2, ANKRD12, ANKRD13C, ANKRD17, ANKRD50, AP1G1, APC, APEX2, APPBP2, ARF6, ARHGAP12, ARHGAP21, ARHGEF26, ARHGEF3, ARHGEF7, ARID1A, ARID1B, ARID2, ARID4A, ARID4B, ARID5B, ARIH1, ARK2N, ARL14EP, ARMC1, ARMC7, ARMCX5, ASB7, ASB8, ASF1A, ASTE1, ASXL1, ASXL2, ATAD2B, ATF7IP, ATG101, ATG16L1, ATL2, ATP5MF-PTCD1, ATXN2, AUNIP, AURKA, AXIN1, B3GNT2, BACH1, BAG4, BAHD1, BAIAP2, BANP, BARD1, BAZ1A, BAZ1B, BBS10, BBS12, BCAR3, BCL7A, BCL9, BCOR, BCORL1, BFAR, BICRA, BICRAL, BIN3, BLM, BLOC1S3, BLOC1S5, BLZF1, BMPR1A, BORA, BORCS6, BPTF, BRAP, BRCA2, BRD1, BRD10, BRF1, BRF2, BRIX1, BRPF1, BTBD10, BTBD7, BTBD9, BTRC, BUD13, BYSL, C10orf88, C19orf47, C2orf42, C2orf69, C5orf34, C6orf47, C8orf76, CAMSAP2, CANT1, CASP8AP2, CBFA2T2, CBLB, CBLL1, CCDC112, CCDC117, CCDC12, CCDC126, CCDC174, CCDC186, CCDC43, CCDC59, CCDC6, CCDC66, CCDC77, CCNF, CCNT1, CCNT2, CCSER2, CDC14A, CDC25A, CDC27, CDC42EP4, CDC42SE2, CDC5L, CDC7, CDCA2, CDCA4, CDK12, CDK13, CDK17, CDK7, CDK8, CDR2, CDYL, CEBPZ, CENPC, CENPL, CENPO, CEP170, CEP295, CEP350, CEP85L, CHAF1A, CHD1, CHD2, CHD7, CHD8, CHIC2, CHSY1, CKAP2L, CLK3, CLPX, CMTR2, CNKSR3, CNNM2, CNOT2, CNOT4, CNOT6L, CNOT9, CNST, COA7, COG3, COIL, COP1, COQ10B, COX10, CPTP, CREB1, CREBBP, CRK, CRKL, CSNK1G1, CSNK1G3, CSNK2A2, CSPP1, CSTF1, CSTF2T, CTCF, CTDP1, CTTNBP2NL, CUL1, CUL3, CWC22, CXXC5, CYREN, DAGLA, DAGLB, DBF4, DCAF1, DCAF10, DCBLD1, DCLRE1B, DCLRE1C, DCP1A, DCP1B, DCUN1D1, DCUN1D5, DDX10, DDX20, DDX31, DDX52, DDX59, DDX6, DEDD2, DENND4A, DENND4C, DHX32, DHX36, DHX57, DLGAP4, DNAAF2, DNAJA2, DNAJC14, DNAJC16, DNMBP, DOLK, DOP1A, DSTYK, DTL, DTX2, DUSP11, DUSP16, DYNC1LI1, DYRK1A, E2F3, E2F6, EDRF1, EED, EEPD1, EFNA4, EFNB2, EGLN1, EGLN2, EIF1AD, EIF2AK3, EIF4ENIF1, ELF1, ELF2, ELL, ELP3, EMSY, ENTPD7, EP300, EPC1, EPC2, ERBIN, ERCC4, ERCC6, ERCC6L2, ESCO1, ESCO2, ESF1, ESS2, EVI5, EXO1, EXOC6, EXOSC3, EXOSC9, EXT1, EYA3, FADD, FAM111B, FAM117B, FAM120B, FAM222B, FANCM, FASTKD5, FBXL14, FBXL18, FBXL4, FBXL5, FBXO10, FBXO11, FBXO28, FBXO30, FBXO31, FBXO33, FBXO34, FBXO38, FBXO42, FBXO8, FBXW11, FDXACB1, FEM1C, FIGNL1, FIP1L1, FKBPL, FNBP1L, FNDC3B, FNIP2, FOSL2, FOXJ2, FOXJ3, FOXK1, FOXK2, FOXN2, FOXO3, FOXP1, FRMD6, FRS2, FZR1, GABPB1, GAPVD1, GAREM1, GCLC, GEMIN4, GEMIN5, GEMIN7, GFOD2, GGNBP2, GIGYF2, GINS3, GIT2, GLCCI1, GLCE, GMEB1, GMEB2, GOLGA5, GOLPH3, GOLPH3L, GON4L, GOPC, GORAB, GOSR1, GPANK1, GPATCH1, GPATCH11, GPATCH2, GPATCH3, GPATCH8, GPBP1, GPBP1L1, GPHN, GSK3B, GTF2A1, GTF2B, GTF2E1, GTPBP10, HAUS8, HCFC2, HDHD3, HDIP1, HEATR6, HELQ, HERPUD2, HILPDA, HIVEP1, HJURP, HMG20A, HMGXB4, HOMER1, HPS6, HROB, HS6ST1, HSF2, HYCC2, ICE1, IFFO2, IFRD1, IGHMBP2, INIP, INO80, INTS12, IP6K1, IPMK, IPPK, IREB2, IRF2, ISCA2, ISG20L2, IST1, ITPKC, IWS1, JADE1, JAGN1, JARID2, JMJD1C, KANSL1, KANSL2, KAT14, KAT6A, KAT6B, KAT7, KATNA1, KBTBD2, KBTBD4, KCMF1, KCTD10, KCTD6, KDM2B, KDM3A, KDM5A, KDM5B, KDM6A, KEAP1, KIAA0232, KIAA1586, KIAA1671, KICS2, KIF11, KIF18A, KIF1B, KIF20B, KIF23, KIFC1, KIN, KLHDC10, KLHL18, KLHL20, KLHL23, KLHL25, KLHL26, KMT2E, KNSTRN, KRABD5, LARP4B, LATS1, LCLAT1, LCOR, LEMD3, LENG1, LEO1, LGR4, LIN54, LIN9, LMTK2, LNX2, LONRF1, LRCH1, LRIG2, LRIG3, LRP6, LRRC37B, LRRC8B, LRRC8D, LSM12, LTV1, LUZP1, LYSMD3, MACIR, MACO1, MAGI1, MAGI3, MAML1, MAP2K4, MAP3K1, MAP3K14, MAP3K4, MAP3K9, MAP4K3, MAPK14, MAPK7, MARCHF7, MARCHF8, MARK2, MARK3, MARS2, MASTL, MCM10, MCM9, MCMBP, MCPH1, MDM2, MED13, MED17, MED26, MED31, MED4, MED6, MED8, MEF2D, MEGF9, METTL13, METTL14, METTL16, METTL2A, MFAP1, MFHAS1, MGA, MIDEAS, MIEF2, MIER1, MIER2, MIER3, MIMS1, MIOS, MIS18BP1, MLLT10, MMAA, MND1, MOB2, MOB3A, MORC3, MOSPD1, MPHOSPH10, MRM3, MRPL46, MRPS31, MRTFA, MRTFB, MSANTD7, MSH6, MSL2, MTERF1, MTERF3, MTF1, MTF2, MTFR2, MTMR12, MTMR3, MTPAP, MTRES1, MTRFR, MUL1, MYB, MYNN, MYO9A, N4BP1, NAA30, NACC2, NAF1, NCAPG, NCAPH, NCK1, NCKAP5L, NCOA5, NCOA6, NDC80, NDEL1, NEIL3, NELFA, NET1, NFATC3, NFE2L2, NFKBIL1, NFX1, NFXL1, NFYA, NGDN, NHSL1, NIF3L1, NIFK, NIPBL, NKAPD1, NKIRAS1, NKRF, NOA1, NOCT, NOL11, NOP16, NPAT, NRBF2, NRDE2, NRF1, NSD1, NSRP1, NSUN3, NUDT4, NUFIP1, NUP153, NUP214, NUP54, NUP62, OBI1, OPA3, ORC5, OSBP, OSBPL11, OSGIN2, OTUD4, OTUD7B, OTULIN, OXSM, PAFAH1B1, PAFAH1B2, PALB2, PANK1, PANX1, PAPOLG, PARP16, PARS2, PDCD10, PDCD7, PDE12, PDE7A, PDS5B, PELI1, PELO, PEX11A, PEX13, PEX14, PFKFB3, PGRMC2, PHACTR4, PHAF1, PHAX, PHF12, PHF14, PHF20, PHF23, PHF3, PHIP, PHLPP1, PHLPP2, PHRF1, PI4K2A, PIAS1, PIAS4, PIGBOS1, PIGC, PIK3R1, PIK3R3, PIK3R4, PINX1, PITPNB, PLAA, PLAGL2, PLEKHF2, PLEKHG3, PLEKHM1, PLK4, PML, POC5, POFUT3, POGK, POLD3, POLR1B, POLR3B, POM121, POM121C, POMK, PPARGC1B, PPIG, PPM1B, PPM1D, PPP1R12A, PPP1R13B, PPP1R8, PPP2R2A, PPP2R5E, PPP3R1, PPP4R2, PPP4R3A, PPRC1, PPWD1, PRAG1, PRCC, PRDM2, PRDM4, PRMT2IP, PRMT9, PRR14L, PRRC1, PRRC2C, PRUNE1, PTCH1, PTPN4, PUM1, PUM2, PUS3, PWWP2A, PYM1, QRICH1, QTRT2, R3HCC1L, RAB14, RAB23, RAB30, RAB35, RAB40C, RAB5A, RAB9A, RABGEF1, RAD54B, RANBP2, RANBP3, RAPGEF2, RAPGEF6, RAPH1, RARA, RASA2, RASAL2, RBBP5, RBL1, RBM12B, RBM23, RBM27, RBM34, RBM5, RBM7, RBMXL1, RCL1, RCOR1, REL, RELL1, REPS1, RESF1, RETREG3, REV1, REV3L, RFWD3, RFX7, RGL1, RGS3, RIF1, RIOK1, RIPK1, RIPK2, RLF, RLIM, RMI1, RMP24, RNF111, RNF139, RNF146, RNF168, RNF19A, RNF19B, RNF2, RNF24, RNF34, RNF38, RNF4, RNGTT, ROCK2, RPP14, RPP38, RPRD2, RPS6KC1, RPUSD2, RREB1, RRP1, RRP1B, RRP8, RRS1, RSBN1, RSBN1L, RSF1, RSPRY1, RUMY1, RUMY4, RUNDC1, RYBP, SACK1D, SAFB, SAMD8, SAMTOR, SAP130, SAP30, SAP30BP, SART3, SASH1, SASS6, SAV1, SAYSD1, SBNO1, SCAF4, SCAF8, SCYL3, SDE2, SDHAF1, SEC22A, SEC24A, SEC24B, SECISBP2L, SENP8, SERTAD2, SESN2, SETD2, SETD5, SETDB1, SETX, SFSWAP, SGF29, SGMS1, SGO1, SGO2, SH3RF1, SHB, SHOC2, SHQ1, SIAH1, SIAH2, SIK2, SIK3, SIN3A, SIRAL1, SIRT1, SKA1, SKI, SLC25A19, SLC25A44, SLC29A3, SLC45A4, SLC71A1, SLF1, SMAD1, SMAD4, SMARCAD1, SMIM13, SMURF1, SMURF2, SNIP1, SNRK, SNW1, SNX27, SOCS5, SOCS6, SOS1, SOS2, SOX13, SP1, SP3, SP4, SPATA2, SPEN, SPOP, SPPL3, SPRED2, SPRTN, SPRY1, SPSB1, SPSB2, SPTY2D1, SRFBP1, SRGAP1, SRPK2, SRRD, SSH2, STAM, STIL, STK17A, STRN3, STX6, SUFU, SUOX, SURF6, SUSD6, SYNJ1, SYNRG, TACC2, TACO1, TADA1, TADA2A, TAF1A, TAF3, TAF4, TAF5, TAF5L, TAF6L, TANC1, TANC2, TANK, TAOK1, TASOR2, TBC1D10A, TBC1D10B, TBC1D12, TBCCD1, TBK1, TBP, TBPL1, TCF20, TEAD4, TEFM, TENT4A, TENT4B, TERF2, TET2, TEX10, TFIP11, TGDS, TGFBRAP1, TGS1, THAP5, THUMPD3, TICRR, TIGD6, TIMM22, TIMM9, TIPARP, TIPIN, TIRAP, TJP1, TLE1, TLE3, TLK1, TLK2, TMCC1, TMEM11, TMEM131L, TMEM170A, TMEM184C, TMEM186, TMEM201, TMEM39A, TMEM41A, TMEM51, TMEM60, TMEM70, TMF1, TNFAIP8, TNRC6B, TNRC6C, TOGARAM1, TOMM70, TOP3A, TOPORS, TOR1AIP2, TP53BP2, TPRA1, TRAF2, TRAIP, TRIM23, TRIM24, TRIM26, TRIM32, TRIM33, TRIM4, TRIM62, TRIM68, TRIP11, TRMO, TRMT10C, TRMT44, TSHZ1, TTC4, TTF1, TTI2, TTK, TTLL4, TUBD1, TUFT1, TUT7, TXLNG, TXNDC11, TYW1, TYW1B, TYW2, UBAP1, UBE2G1, UBE2O, UBE2R2, UBE3A, UBIAD1, UBOX5, UBTD2, UCK2, UGCG, UHRF2, UIMC1, UMPS, URB2, URGCP, USP1, USP10, USP30, USP37, USP38, USP42, USP47, USP54, USP6NL, USP7, USP8, USPL1, UTP15, UTP23, UVRAG, VANGL1, VCF1, VIRMA, VPS18, VPS37B, WAC, WAPL, WBP1L, WDCP, WDR20, WDR33, WDR43, WDR47, WDR75, WDR82, WDR89, WEE1, WIPF2, WTAP, XBP1, YAE1, YARS2, YJU2, YTHDF2, YTHDF3, ZBED1, ZBED4, ZBED5, ZBED8, ZBED8L, ZBTB11, ZBTB14, ZBTB45, ZBTB49, ZC3H13, ZC3H3, ZC3H4, ZC3HC1, ZCCHC10, ZCCHC14, ZCCHC2, ZCCHC7, ZCCHC8, ZDHHC5, ZFAND5, ZFHX3, ZFP1, ZFP62, ZFP64, ZFX, ZFYVE1, ZHX3, ZKSCAN5, ZMIZ1, ZMYM5, ZMYND8, ZNF101, ZNF112, ZNF124, ZNF136, ZNF14, ZNF143, ZNF146, ZNF148, ZNF16, ZNF17, ZNF174, ZNF180, ZNF184, ZNF197, ZNF2, ZNF200, ZNF202, ZNF212, ZNF225, ZNF227, ZNF230, ZNF250, ZNF260, ZNF267, ZNF274, ZNF277, ZNF280C, ZNF281, ZNF282, ZNF292, ZNF3, ZNF304, ZNF317, ZNF318, ZNF319, ZNF322, ZNF324, ZNF329, ZNF341, ZNF362, ZNF398, ZNF407, ZNF41, ZNF410, ZNF420, ZNF430, ZNF436, ZNF443, ZNF446, ZNF45, ZNF451, ZNF473, ZNF48, ZNF484, ZNF485, ZNF490, ZNF496, ZNF526, ZNF561, ZNF564, ZNF567, ZNF57, ZNF584, ZNF613, ZNF616, ZNF619, ZNF620, ZNF622, ZNF624, ZNF627, ZNF639, ZNF644, ZNF653, ZNF654, ZNF668, ZNF670, ZNF672, ZNF675, ZNF691, ZNF696, ZNF7, ZNF724, ZNF746, ZNF770, ZNF776, ZNF777, ZNF782, ZNF786, ZNF787, ZNF79, ZNF799, ZNF800, ZNF816, ZNF823, ZNFX1, ZNHIT6, ZNRF3, ZRANB1, ZSCAN16, ZSCAN21, ZSCAN25, ZSCAN26, ZSCAN9, ZSWIM6, ZYG11B, ZZZ3

Column: mmc5.xlsx-S_genes_pooled-Table_S4_-_Results_from_differential_expression_analysis_of_PM54_50nM_6h_compared_to_DMSO_in_DNA_repair_related_genes; mmc5.xlsx-S_padj_by_cell_line-gene
Genes (673): AAAS, ABL1, ABRAXAS1, ACD, ACTB, ACTL6A, ACTR2, ACTR5, ACTR8, ADPRS, ALKBH1, ALKBH2, ALKBH3, ALKBH5, ANKLE1, AP5S1, AP5Z1, APBB1, APEX1, APEX2, APLF, APTX, AQR, ARID2, ASCC1, ASCC2, ASCC3, ASF1A, ATM, ATP23, ATR, ATRIP, ATRX, ATXN3, AUNIP, AXIN2, BABAM1, BABAM2, BACH1, BAP1, BARD1, BAZ1B, BCCIP, BLM, BMI1, BOD1L1, BRCA1, BRCA2, BRCC3, BRD8, BRIP1, BRME1, BTG2, C14orf39, CBX2, CBX4, CBX8, CCDC117, CCNA1, CCNA2, CCNH, CDC14B, CDC45, CDC5L, CDC7, CDCA5, CDK1, CDK2, CDK7, CDK9, CDKN2A, CDKN2D, CEBPG, CENPS, CENPX, CEP164, CETN2, CGAS, CHAF1A, CHAF1B, CHD1L, CHEK1, CHEK2, CHRNA4, CIB1, CINP, CLSPN, CNOT12, COMMD1, COPS2, COPS3, COPS4, COPS5, COPS6, COPS7A, COPS7B, COPS8, CRY2, CSNK1E, CUL4A, CUL4B, CYREN, DCLRE1A, DCLRE1B, DCLRE1C, DDB1, DDB2, DDX1, DDX11, DEK, DHX9, DMAP1, DMC1, DNA2, DNTT, DOT1L, DTL, DTX3L, EEPD1, EGFR, EID3, ELL, EME1, EME2, EMSY, ENDOV, EP300, EP400, EPC1, EPC2, ERCC1, ERCC2, ERCC3, ERCC4, ERCC5, ERCC6, ERCC6L2, ERCC8, ESCO2, ETAA1, EXD2, EXO1, EXO5, EYA1, EYA2, EYA3, EYA4, FAAP100, FAAP20, FAAP24, FAM111A, FAM168A, FAN1, FANCA, FANCB, FANCC, FANCD2, FANCE, FANCF, FANCG, FANCI, FANCL, FANCM, FBH1, FBXO6, FBXW7, FEN1, FGF10, FH, FIGNL1, FMN2, FOXM1, FTO, FUS, FZR1, GADD45A, GCNA, GEN1, GGN, GINS2, GINS4, GPS1, GTF2H1, GTF2H2, GTF2H2C, GTF2H3, GTF2H4, GTF2H5, GTF2I, H2AB1, H2AC14, H2AC20, H2AC4, H2AC6, H2AC7, H2AC8, H2AJ, H2AX, H2AZ1, H2AZ2, H2BC10, H2BC11, H2BC12, H2BC13, H2BC14, H2BC15, H2BC17, H2BC21, H2BC3, H2BC4, H2BC5, H2BC6, H2BC7, H2BC8, H2BC9, H4C1, H4C11, H4C12, H4C13, H4C14, H4C15, H4C2, H4C3, H4C4, H4C5, H4C6, H4C8, H4C9, HDAC10, HDAC7, HDGFL2, HELB, HELQ, HERC2, HINFP, HMCES, HMGA2, HMGB1, HMGB2, HMGN1, HPF1, HROB, HSF1, HSF2BP, HUS1, HUS1B, HUWE1, IFFO1, IGHMBP2, ING3, INIP, INO80, INO80B, INO80C, INO80D, INO80E, INTS3, ISG15, ISY1, JMY, KASH5, KAT5, KAT7, KDM1A, KDM2A, KDM4A, KDM4B, KDM4D, KHDC3L, KIF22, KIN, KLHL15, KMT5B, KMT5C, KPNA2, LIG1, LIG3, LIG4, MAD2L2, MAGEF1, MAPK8, MARF1, MBD4, MBTD1, MC1R, MCM2, MCM3, MCM4, MCM5, MCM6, MCM7, MCM8, MCM9, MCMDC2, MCRS1, MDC1, MEAF6, MEIOB, MEIOC, MEN1, MGME1, MGMT, MLH1, MLH3, MMS19, MMS22L, MNAT1, MORF4L1, MORF4L2, MPG, MRE11, MRGBP, MRNIP, MSH2, MSH3, MSH6, MTA1, MUS81, MUTYH, NABP1, NABP2, NBN, NDC1, NEIL1, NEIL2, NEIL3, NFRKB, NHEJ1, NIPBL, NONO, NOP53, NPAS2, NPLOC4, NPM1, NSD2, NSMCE1, NSMCE2, NSMCE3, NSMCE4A, NTHL1, NUCKS1, NUDT1, NUDT16L1, NUP107, NUP133, NUP153, NUP155, NUP160, NUP188, NUP205, NUP210, NUP214, NUP35, NUP37, NUP42, NUP43, NUP50, NUP54, NUP58, NUP62, NUP85, NUP88, NUP93, NUP98, OGG1, OOEP, OTUB1, OTUB2, PAGR1, PALB2, PARG, PARK7, PARP1, PARP10, PARP2, PARP3, PARP4, PARP9, PARPBP, PAXIP1, PAXX, PCGF2, PCLAF, PCNA, PDS5A, PDS5B, PHC1, PHC2, PHC3, PIAS1, PIAS2, PIAS3, PIAS4, PIF1, PML, PMS1, PMS2, PNKP, POGZ, POLA1, POLB, POLD1, POLD2, POLD3, POLD4, POLDIP2, POLE, POLE2, POLE3, POLE4, POLG, POLG2, POLH, POLI, POLK, POLL, POLM, POLN, POLQ, POLR2A, POLR2B, POLR2C, POLR2D, POLR2E, POLR2F, POLR2G, POLR2H, POLR2I, POLR2J, POLR2K, POLR2L, POM121, POM121C, POT1, PPIE, PPP4C, PPP4R2, PPP4R3B, PPP5C, PRDM9, PRIMPOL, PRKCG, PRKDC, PRMT6, PRPF19, PRRX1, PSMD14, PSME4, PTTG1, PWWP3A, RAD1, RAD17, RAD18, RAD21, RAD21L1, RAD23A, RAD23B, RAD50, RAD51, RAD51AP1, RAD51AP2, RAD51B, RAD51C, RAD51D, RAD52, RAD54B, RAD54L, RAD9A, RAD9B, RADX, RAE1, RANBP2, RBBP8, RBX1, RCHY1, REC8, RECQL, RECQL4, RECQL5, REV1, REV3L, REXO4, RFC1, RFC2, RFC3, RFC4, RFC5, RFWD3, RHNO1, RIF1, RING1, RMI1, RMI2, RNASEH2A, RNF111, RNF113A, RNF138, RNF168, RNF169, RNF2, RNF4, RNF8, RPA1, RPA2, RPA3, RPA4, RPAIN, RPS27A, RPS3, RRM1, RRM2B, RTEL1, RUVBL1, RUVBL2, SAMHD1, SCMH1, SEC13, SEH1L, SEM1, SETD2, SETMAR, SETX, SFPQ, SFR1, SHLD1, SHLD2, SHLD3, SHPRH, SIRT1, SIRT6, SIRT7, SLC30A9, SLF1, SLF2, SLX1A, SLX1B, SLX4, SMARCA5, SMARCAD1, SMARCAL1, SMC1A, SMC3, SMC5, SMC6, SMCHD1, SMG1, SMUG1, SP100, SPATA22, SPIDR, SPIRE1, SPIRE2, SPRTN, SSBP1, SSRP1, STAG1, STAG2, STUB1, SUMO1, SUMO2, SUMO3, SUPT16H, SWI5, SWSAP1, SYCP1, TAOK1, TAOK3, TCEA1, TDG, TDP1, TDP2, TENT4A, TERF1, TERF2, TERF2IP, TEX12, TEX15, TEX264, TFIP11, TFPT, TICRR, TIGAR, TIMELESS, TINF2, TIPIN, TMEM161A, TNP1, TONSL, TOP3A, TOP3B, TOPBP1, TP53, TP53BP1, TP73, TPR, TRAIP, TREX1, TREX2, TRIM25, TRIM28, TRIP12, TRIP13, TRRAP, TTC5, TWIST1, UBA52, UBA7, UBB, UBC, UBE2A, UBE2B, UBE2D3, UBE2I, UBE2L6, UBE2N, UBE2NL, UBE2T, UBE2U, UBE2V1, UBE2V2, UBE2W, UBQLN4, UBR5, UBXN1, UCHL5, UFD1, UFL1, UHRF1, UIMC1, UNG, UPF1, USP1, USP10, USP28, USP3, USP43, USP45, USP47, USP51, USP7, UVRAG, UVSSA, VCP, VCPIP1, VPS72, WAS, WDHD1, WDR33, WDR48, WDR70, WRAP53, WRN, WRNIP1, XAB2, XPA, XPC, XRCC1, XRCC2, XRCC3, XRCC4, XRCC5, XRCC6, YEATS4, YY1, ZBTB1, ZBTB7A, ZCWPW1, ZFYVE26, ZMPSTE24, ZNF365, ZNF830, ZRANB3, ZSWIM7

Column: mmc5.xlsx-S_log2FC_by_cell_line-gene
Genes (675): AAAS, ABL1, ABRAXAS1, ACD, ACTB, ACTL6A, ACTR2, ACTR5, ACTR8, ADPRS, ALKBH1, ALKBH2, ALKBH3, ALKBH5, ANKLE1, AP5S1, AP5Z1, APBB1, APEX1, APEX2, APLF, APTX, AQR, ARID2, ASCC1, ASCC2, ASCC3, ASF1A, ATM, ATP23, ATR, ATRIP, ATRX, ATXN3, AUNIP, AXIN2, BABAM1, BABAM2, BACH1, BAP1, BARD1, BAZ1B, BCCIP, BLM, BMI1, BOD1L1, BRCA1, BRCA2, BRCC3, BRD8, BRIP1, BRME1, BTG2, C14orf39, CBX2, CBX4, CBX8, CCDC117, CCNA1, CCNA2, CCNH, CDC14B, CDC45, CDC5L, CDC7, CDCA5, CDK1, CDK2, CDK7, CDK9, CDKN2A, CDKN2D, CEBPG, CENPS, CENPX, CEP164, CETN2, CGAS, CHAF1A, CHAF1B, CHD1L, CHEK1, CHEK2, CHRNA4, CIB1, CINP, CLSPN, CNOT12, COMMD1, COPS2, COPS3, COPS4, COPS5, COPS6, COPS7A, COPS7B, COPS8, CRY2, CSNK1E, CUL4A, CUL4B, CYREN, DCLRE1A, DCLRE1B, DCLRE1C, DDB1, DDB2, DDX1, DDX11, DEK, DHX9, DMAP1, DMC1, DNA2, DNTT, DOT1L, DTL, DTX3L, EEPD1, EGFR, EID3, ELL, EME1, EME2, EMSY, ENDOV, EP300, EP400, EPC1, EPC2, ERCC1, ERCC2, ERCC3, ERCC4, ERCC5, ERCC6, ERCC6L2, ERCC8, ESCO2, ETAA1, EXD2, EXO1, EXO5, EYA1, EYA2, EYA3, EYA4, FAAP100, FAAP20, FAAP24, FAM111A, FAM168A, FAN1, FANCA, FANCB, FANCC, FANCD2, FANCE, FANCF, FANCG, FANCI, FANCL, FANCM, FBH1, FBXO6, FBXW7, FEN1, FGF10, FH, FIGNL1, FMN2, FOXM1, FTO, FUS, FZR1, GADD45A, GCNA, GEN1, GGN, GINS2, GINS4, GPS1, GTF2H1, GTF2H2, GTF2H2C, GTF2H3, GTF2H4, GTF2H5, GTF2I, H2AB1, H2AC14, H2AC20, H2AC4, H2AC6, H2AC7, H2AC8, H2AJ, H2AX, H2AZ1, H2AZ2, H2BC1, H2BC10, H2BC11, H2BC12, H2BC13, H2BC14, H2BC15, H2BC17, H2BC21, H2BC3, H2BC4, H2BC5, H2BC6, H2BC7, H2BC8, H2BC9, H4C1, H4C11, H4C12, H4C13, H4C14, H4C15, H4C2, H4C3, H4C4, H4C5, H4C6, H4C8, H4C9, HDAC10, HDAC7, HDGFL2, HELB, HELQ, HERC2, HINFP, HMCES, HMGA2, HMGB1, HMGB2, HMGN1, HPF1, HROB, HSF1, HSF2BP, HUS1, HUS1B, HUWE1, IFFO1, IGHMBP2, ING3, INIP, INO80, INO80B, INO80C, INO80D, INO80E, INTS3, ISG15, ISY1, JMY, KASH5, KAT5, KAT7, KDM1A, KDM2A, KDM4A, KDM4B, KDM4D, KHDC3L, KIF22, KIN, KLHL15, KMT5B, KMT5C, KPNA2, LIG1, LIG3, LIG4, MAD2L2, MAGEF1, MAPK8, MARF1, MBD4, MBTD1, MC1R, MCM2, MCM3, MCM4, MCM5, MCM6, MCM7, MCM8, MCM9, MCMDC2, MCRS1, MDC1, MEAF6, MEIOB, MEIOC, MEN1, MGME1, MGMT, MLH1, MLH3, MMS19, MMS22L, MNAT1, MORF4L1, MORF4L2, MPG, MRE11, MRGBP, MRNIP, MSH2, MSH3, MSH6, MTA1, MUS81, MUTYH, NABP1, NABP2, NBN, NDC1, NEIL1, NEIL2, NEIL3, NFRKB, NHEJ1, NIPBL, NONO, NOP53, NPAS2, NPLOC4, NPM1, NSD2, NSMCE1, NSMCE2, NSMCE3, NSMCE4A, NTHL1, NUCKS1, NUDT1, NUDT16L1, NUP107, NUP133, NUP153, NUP155, NUP160, NUP188, NUP205, NUP210, NUP214, NUP35, NUP37, NUP42, NUP43, NUP50, NUP54, NUP58, NUP62, NUP85, NUP88, NUP93, NUP98, OGG1, OOEP, OTUB1, OTUB2, PAGR1, PALB2, PARG, PARK7, PARP1, PARP10, PARP2, PARP3, PARP4, PARP9, PARPBP, PAXIP1, PAXX, PCGF2, PCLAF, PCNA, PDS5A, PDS5B, PHC1, PHC2, PHC3, PIAS1, PIAS2, PIAS3, PIAS4, PIF1, PML, PMS1, PMS2, PNKP, POGZ, POLA1, POLB, POLD1, POLD2, POLD3, POLD4, POLDIP2, POLE, POLE2, POLE3, POLE4, POLG, POLG2, POLH, POLI, POLK, POLL, POLM, POLN, POLQ, POLR2A, POLR2B, POLR2C, POLR2D, POLR2E, POLR2F, POLR2G, POLR2H, POLR2I, POLR2J, POLR2K, POLR2L, POM121, POM121C, POT1, PPIE, PPP4C, PPP4R2, PPP4R3B, PPP5C, PRDM9, PRIMPOL, PRKCG, PRKDC, PRMT6, PRPF19, PRRX1, PSMD14, PSME4, PTTG1, PWWP3A, RAD1, RAD17, RAD18, RAD21, RAD21L1, RAD23A, RAD23B, RAD50, RAD51, RAD51AP1, RAD51AP2, RAD51B, RAD51C, RAD51D, RAD52, RAD54B, RAD54L, RAD9A, RAD9B, RADX, RAE1, RANBP2, RBBP8, RBX1, RCHY1, REC8, RECQL, RECQL4, RECQL5, REV1, REV3L, REXO4, RFC1, RFC2, RFC3, RFC4, RFC5, RFWD3, RHNO1, RIF1, RING1, RMI1, RMI2, RNASEH2A, RNF111, RNF113A, RNF138, RNF168, RNF169, RNF2, RNF4, RNF8, RPA1, RPA2, RPA3, RPA4, RPAIN, RPS27A, RPS3, RRM1, RRM2B, RTEL1, RUVBL1, RUVBL2, SAMHD1, SCMH1, SEC13, SEH1L, SEM1, SETD2, SETMAR, SETX, SFPQ, SFR1, SHLD1, SHLD2, SHLD3, SHPRH, SIRT1, SIRT6, SIRT7, SLC30A9, SLF1, SLF2, SLX1A, SLX1B, SLX4, SMARCA5, SMARCAD1, SMARCAL1, SMC1A, SMC3, SMC5, SMC6, SMCHD1, SMG1, SMUG1, SP100, SPATA22, SPIDR, SPIRE1, SPIRE2, SPO11, SPRTN, SSBP1, SSRP1, STAG1, STAG2, STUB1, SUMO1, SUMO2, SUMO3, SUPT16H, SWI5, SWSAP1, SYCP1, TAOK1, TAOK3, TCEA1, TDG, TDP1, TDP2, TENT4A, TERF1, TERF2, TERF2IP, TEX12, TEX15, TEX264, TFIP11, TFPT, TICRR, TIGAR, TIMELESS, TINF2, TIPIN, TMEM161A, TNP1, TONSL, TOP3A, TOP3B, TOPBP1, TP53, TP53BP1, TP73, TPR, TRAIP, TREX1, TREX2, TRIM25, TRIM28, TRIP12, TRIP13, TRRAP, TTC5, TWIST1, UBA52, UBA7, UBB, UBC, UBE2A, UBE2B, UBE2D3, UBE2I, UBE2L6, UBE2N, UBE2NL, UBE2T, UBE2U, UBE2V1, UBE2V2, UBE2W, UBQLN4, UBR5, UBXN1, UCHL5, UFD1, UFL1, UHRF1, UIMC1, UNG, UPF1, USP1, USP10, USP28, USP3, USP43, USP45, USP47, USP51, USP7, UVRAG, UVSSA, VCP, VCPIP1, VPS72, WAS, WDHD1, WDR33, WDR48, WDR70, WRAP53, WRN, WRNIP1, XAB2, XPA, XPC, XRCC1, XRCC2, XRCC3, XRCC4, XRCC5, XRCC6, YEATS4, YY1, ZBTB1, ZBTB7A, ZCWPW1, ZFYVE26, ZMPSTE24, ZNF365, ZNF830, ZRANB3, ZSWIM7
